Paper: PMC6954392
Gene lists read by software from the paper's tables and supplementary files (Rummagene). Names were converted to human gene symbols, whatever the organism studied; row order is not kept.

Column: noz179_suppl_supplementary_table_2.xlsx-139_MSs_loci-gene
Caption: removed from the list of 422, resulting in a reduced list of 139 markers (**Supplementary Table 2**)  Click here for additional data file
Genes (117): ACACA, ADAM17, ADGRV1, ANKRD30B, ASRGL1, ATP10D, ATR, BCAR1, BCL6B, BEST1, BHMT2, BPIFB2, CA6, CACNA2D3, CASQ1, CBFA2T2, CCDC146, CCDC148, CEACAM21, CENPQ, CEP104, CEP128, CFAP97, CHTOP, CLEC2D, CNOT6L, CNTNAP2, COL17A1, CORO7, CRYBG1, CTNND2, CWF19L2, DARS2, DCHS2, DDX5, DNAH11, DNAJB13, EIF4G3, ELAC2, ELMO1, ESCO1, ESF1, ETS1, FHIP1A, FRYL, FSCN3, FUS, FUZ, FYTTD1, GABRB1, GAD2, GC, GMNC, GUCA1C, HOOK3, IL17RE, INTS3, JAKMIP1, KIF1B, KLHL1, KLHL18, LARP7, LGI1, LRP2, MECP2, MEIS1, MIDN, MTF2, NCOA6, NMD3, NUFIP1, NUFIP2, PA2G4, PAXBP1, PDE8A, PLIN5, PPP3R1, PRKCH, PRR5L, RAB11FIP2, RAD17, RAI1, RESP18, RGS7BP, RIT2, RPF2, RPTOR, SEC31B, SELENOO, SIM2, SLC25A36, SLC38A9, SLC7A6, SLC9B1, SLU7, SMYD3, SOAT1, SPATA18, STX17, TERT, TMEM175, TMEM230, TMEM63A, TNRC6C, TNS1, TRAF3, TRIP4, TSC1, UBXN7, UROC1, VPS33A, WASHC2A, WDFY3, YME1L1, ZBTB3, ZBTB49, ZFC3H1

Column: noz179_suppl_supplementary_table_3.xlsx-43_MSs_MB_Signature-gene; noz179.nxml--Gene
Caption: with an F-measure of 0.90 and an AUC of 0.962 (Fig. 2, Table 1, **Supplementary Table 3**)  Click here for additional data file
Genes (38): ADGRV1, BCAR1, BCL6B, BHMT2, BPIFB2, CA6, CBFA2T2, CENPQ, CEP104, CEP128, CHTOP, CNOT6L, COL17A1, CORO7, CRYBG1, DDX5, ELMO1, ESCO1, FHIP1A, GAD2, GC, INTS3, JAKMIP1, LARP7, NUFIP1, PDE8A, PPP3R1, RAI1, RGS7BP, RIT2, RPTOR, SELENOO, SLC9B1, SPATA18, TERT, TMEM230, TRIP4, YME1L1

Column: noz179_suppl_supplementary_table_6.docx-0-Gene_A
Caption: patients with co-occurrence of mutations in 20 and 10 MB informative MS loci, respectively (**Supplementary Table 6**)  Click here for additional data file
Genes (21): ACACA, ADAM17, ADGRV1, ASRGL1, CCDC146, COL17A1, CTNND2, ELAC2, ESCO1, FRYL, GABRB1, HOOK3, KLHL1, LRP2, MIDN, RAI1, TERT, TMEM175, TMEM63A, TNRC6C, TNS1

Column: noz179_suppl_supplementary_table_6.docx-0-Gene_B
Caption: patients with co-occurrence of mutations in 20 and 10 MB informative MS loci, respectively (**Supplementary Table 6**)  Click here for additional data file
Genes (22): ACACA, ADAM17, ADGRV1, ANKRD30B, ASRGL1, BEST1, CFAP97, COL17A1, CTNND2, EIF4G3, ELAC2, ESCO1, FRYL, GABRB1, HOOK3, KLHL1, LRP2, RAI1, TERT, TMEM175, TMEM63A, TNS1

Column: noz179_suppl_supplementary_table_7.xlsx-Isoforms_Intronic_MST-gene
Caption: Table 1; 49 of the 837 isoforms were significantly correlated (ANOVA P < 0.05; **Supplementary Table 7**)  Click here for additional data file
Genes (80): ACACA, ADAM17, ADGRV1, ANKRD30B, ASRGL1, ATP10D, ATR, BCAR1, BHMT2, BPIFB2, CA6, CACNA2D3, CBFA2T2, CENPQ, CEP104, CEP128, CFAP97, CHTOP, CNOT6L, CNTNAP2, COL17A1, CORO7, CWF19L2, DARS2, DCHS2, DDX5, DNAH11, DNAJB13, EIF4G3, ELAC2, ELMO1, ESCO1, ESF1, FRYL, FUS, FUZ, GABRB1, GAD2, GUCA1C, INTS3, KIF1B, KLHL1, KLHL18, LGI1, LRP2, MTF2, NCOA6, NMD3, NUFIP1, PA2G4, PAXBP1, PDE8A, PLIN5, PPP3R1, PRKCH, PRR5L, RESP18, RIT2, RPF2, SEC31B, SIM2, SLC25A36, SLC38A9, SLC7A6, SLU7, SMYD3, SOAT1, SPATA18, TERT, TMEM175, TMEM230, TNRC6C, TRAF3, TSC1, UBXN7, UROC1, VPS33A, YME1L1, ZBTB49, ZFC3H1
